Paper: PMC7532577 (part 2 of 4)
Gene lists read by software from the paper's tables and supplementary files (Rummagene). Names were converted to human gene symbols, whatever the organism studied; row order is not kept.

Column: 12974_2020_1953_MOESM6_ESM.xlsx-Cluster_3_BiNGO-Unnamed_24
Genes (20): PLA2G2A, LEPR, HMGCS2, KCNH2, PCK1, GABRA3, PTGDS, FOXP2, SOX9, LEP, ENPP2, DAG1, ARG2, ENPP1, PRKCQ, ANXA3, FADS1, UNC5C, ADIPOQ, PRR15

Column: 12974_2020_1953_MOESM6_ESM.xlsx-Cluster_3_BiNGO-Unnamed_25
Genes (19): AR, RAB6B, PTGDS, PCK1, SLC15A2, SCD5, ANXA3, ADORA1, GPC3, SLC4A10, TNFSF15, PRR18, ACSBG2, ESR1, FADS1, PROSER2, LIFR, PLA2G2A, HMGCS2

Column: 12974_2020_1953_MOESM6_ESM.xlsx-Cluster_3_BiNGO-Unnamed_26
Genes (21): EBF2, GAL, ENPP1, FGFR2, NAALAD2, ANXA3, SVOP, ACSBG2, P2RX6, PTGDS, RFX8, AR, PFKM, FOXP2, OSR2, LIFR, KCNH2, LEPR, TOX, FADS1, PCK1

Column: 12974_2020_1953_MOESM6_ESM.xlsx-Cluster_3_BiNGO-Unnamed_27
Genes (21): ADIPOQ, ACSL1, SLC15A2, PLAAT3, ENPP1, CRYAA, BCHE, PDE6C, ABCC8, ADORA1, ADGRB3, ARG2, FADS1, AR, PRKCQ, B3GNT5, P2RX5, ESR1, PCK1, KANK4, UNC5C

Column: 12974_2020_1953_MOESM6_ESM.xlsx-Cluster_3_BiNGO-Unnamed_28
Genes (18): SVOP, ETV1, FADS1, RAB6B, LIFR, NAALAD2, SCD, SNAP91, ANXA3, ACSL1, SLC6A8, S100B, TNNT2, GAL, SFRP5, SOX9, CRYAA, EMID1

Column: 12974_2020_1953_MOESM6_ESM.xlsx-Cluster_3_BiNGO-Unnamed_29
Genes (19): HMGCS2, SPTB, LEP, DDIT4, ADIPOQ, COL4A4, FADS1, FOXP2, ESR1, GRIA4, TRPV6, CHODL, BCHE, GNAO1, KCND3, ACSL1, PFKM, B3GNT5, ANXA3

Column: 12974_2020_1953_MOESM6_ESM.xlsx-Cluster_3_BiNGO-Unnamed_30
Genes (16): KCNH2, TNNT2, AR, INMT, SLC30A2, PPP1R36, GPD1, EBF2, PNPLA2, ABCC8, GNAO1, ANXA3, ARG2, COL4A3, TST, GRIA4

Column: 12974_2020_1953_MOESM6_ESM.xlsx-Cluster_3_BiNGO-Unnamed_31
Genes (16): PRKCQ, TMEFF1, TNFSF15, UNC5C, COL4A4, KCND3, LSMEM2, COL8A2, ABCC8, ACSL1, TST, ADIPOQ, PLIN1, OSR2, P2RX3, AR

Column: 12974_2020_1953_MOESM6_ESM.xlsx-Cluster_3_BiNGO-Unnamed_32
Genes (15): PRR15, ANXA3, TAGLN3, HEPACAM, ACSBG2, AADAT, AR, SLC30A2, GABRA3, CHDH, OLFM1, LIFR, BMP3, CPEB1, COL4A3

Column: 12974_2020_1953_MOESM6_ESM.xlsx-Cluster_3_BiNGO-Unnamed_33
Genes (15): KRT19, TSHZ2, CRYAA, ABCC8, TST, PRKCQ, FXYD6, PNPLA2, GAL, P2RX5, LIFR, CDH10, ADIPOQ, SELE, FOXP2

Column: 12974_2020_1953_MOESM6_ESM.xlsx-Cluster_3_BiNGO-Unnamed_34
Genes (14): OSBP2, UNC5C, PLA2G2A, TAGLN3, ESR1, SFRP5, NFASC, KCNK1, AR, DLX1, TNNT2, CASQ2, ILDR2, PRR18

Column: 12974_2020_1953_MOESM6_ESM.xlsx-Cluster_3_BiNGO-Unnamed_35
Genes (14): CDH15, LIFR, FOXP2, B3GNT5, AR, TMEFF1, CALCA, TAGLN3, CRYAA, VAMP1, KCNK2, TST, LEP, GNAO1

Column: 12974_2020_1953_MOESM6_ESM.xlsx-Cluster_3_BiNGO-Unnamed_36
Genes (15): SNAP91, ZP2, NRN1, OSBP2, OLFM1, AR, COL4A3, DLX1, GNAO1, ID4, SEC14L3, FOLH1, TNNT2, HCN1, PPP1R36

Column: 12974_2020_1953_MOESM6_ESM.xlsx-Cluster_3_BiNGO-Unnamed_37
Genes (15): PLA2G5, GAL, COL9A1, NKAIN4, VAMP1, KRT19, TGFA, CALCA, AR, NFASC, PPP1R1A, NECAB1, SMIM22, ID4, COL4A4

Column: 12974_2020_1953_MOESM6_ESM.xlsx-Cluster_3_BiNGO-Unnamed_38
Genes (12): LRP2, BMP3, SCD, P2RX5, COL4A3, NRN1, GAL, KCNA6, OSBP2, PRKCQ, SFRP5, LRATD2

Column: 12974_2020_1953_MOESM6_ESM.xlsx-Cluster_3_BiNGO-Unnamed_39
Genes (12): TGFA, MAOB, CRYAA, KRT19, PRKCQ, APCDD1, CALCA, ITIH3, FGF14, B3GNT5, LEP, LRP2

Column: 12974_2020_1953_MOESM6_ESM.xlsx-Cluster_3_BiNGO-Unnamed_40
Genes (14): NALCN, SEC14L5, FKBP1B, P2RX5, PCOLCE2, PPP1R1A, ACSBG2, PLA2G5, NDRG2, LRP2, TNNT2, TAGLN3, HEPACAM, GPD1

Column: 12974_2020_1953_MOESM6_ESM.xlsx-Cluster_3_BiNGO-Unnamed_41
Genes (13): PCDH10, GPM6B, APCDD1, FSTL3, CRYAA, COL4A4, FGFR2, ACSBG2, COL4A3, TNNT2, P2RX3, KCNA6, APOH

Column: 12974_2020_1953_MOESM6_ESM.xlsx-Cluster_3_BiNGO-Unnamed_42
Genes (12): COL4A3, LRP2, SEMA3D, IGSF1, SCD, PRKCQ, SCEL, COL4A4, NDRG2, RHBG, PFKM, ACSBG2

Column: 12974_2020_1953_MOESM6_ESM.xlsx-Cluster_3_BiNGO-Unnamed_43
Genes (11): FSTL3, DLX1, PRKCQ, SEMA3B, ACVR1C, RAI2, CRYAA, NALCN, LEP, TSHZ2, RAB6B

Column: 12974_2020_1953_MOESM6_ESM.xlsx-Cluster_3_BiNGO-Unnamed_44
Genes (12): FN3K, MUSTN1, TAGLN3, TGFA, SCEL, APOH, COL4A3, GRIA4, KCNK1, CALCA, RAB9B, PARD6G

Column: 12974_2020_1953_MOESM6_ESM.xlsx-Cluster_3_BiNGO-Unnamed_45
Genes (10): TJP2, CRYAA, KCNIP1, RHBG, ACVR1C, ID4, NRN1, ANKRD29, APOH, PLA2G5

Column: 12974_2020_1953_MOESM6_ESM.xlsx-Cluster_3_BiNGO-Unnamed_46
Genes (9): MUSTN1, ADHFE1, TTPA, ACSBG2, APCDD1, SEMA3B, RAB6B, COL9A1, RETN

Column: 12974_2020_1953_MOESM6_ESM.xlsx-Cluster_3_BiNGO-Unnamed_47
Genes (9): LRP2, GRIA4, PRKCQ, PRR32, DLX1, APOH, NNAT, RANBP17, TGFA

Column: 12974_2020_1953_MOESM6_ESM.xlsx-Cluster_3_BiNGO-Unnamed_48
Genes (10): DNAH11, LRP2, CALCA, GPC3, AUTS2, TSPAN33, TAGLN3, SEC14L3, TTPA, GABRA3

Column: 12974_2020_1953_MOESM6_ESM.xlsx-Cluster_3_BiNGO-Unnamed_49
Genes (10): COCH, NEBL, NRN1, APCDD1, ESR1, KCNIP1, NNAT, CRYAA, SLC4A10, NKAIN4

Column: 12974_2020_1953_MOESM6_ESM.xlsx-Cluster_3_BiNGO-Unnamed_50
Genes (9): JAKMIP2, ADHFE1, NDRG2, SNAP91, SEMA3B, SLC16A11, IFFO2, FGFR2, GPC3

Column: 12974_2020_1953_MOESM6_ESM.xlsx-Cluster_3_BiNGO-Unnamed_51
Genes (7): GNAO1, CIART, FSTL3, PLA2G2A, TGFA, RANBP17, SNAP91

Column: 12974_2020_1953_MOESM6_ESM.xlsx-Cluster_3_BiNGO-Unnamed_52
Genes (9): P2RX6, ESR1, GABRA3, BMP3, APOH, DDN, SCEL, WDR54, RETN

Column: 12974_2020_1953_MOESM6_ESM.xlsx-Cluster_3_BiNGO-Unnamed_53
Genes (9): SPATA31F1, ACVR1C, KRT19, LRP2, SLC4A10, P2RX5, PRRG3, TTPA, SNAP91

Column: 12974_2020_1953_MOESM6_ESM.xlsx-Cluster_3_BiNGO-Unnamed_54
Genes (8): SEC14L5, SLC6A8, MUSTN1, SLC16A11, GNAO1, NFASC, APCDD1, ACVR1C

Column: 12974_2020_1953_MOESM6_ESM.xlsx-Cluster_3_BiNGO-Unnamed_55
Genes (8): CLMN, SELE, NAALAD2, WNK3, P2RX5, APOH, GJB1, NDRG2

Column: 12974_2020_1953_MOESM6_ESM.xlsx-Cluster_3_BiNGO-Unnamed_56
Genes (9): OGN, TRPV6, ST8SIA5, SCD, BMP3, SNAP91, SPOCK2, TTPA, FSTL3

Column: 12974_2020_1953_MOESM6_ESM.xlsx-Cluster_3_BiNGO-Unnamed_57
Genes (8): P2RX3, NNAT, SCEL, KRT19, ST8SIA6, LEP, P2RX6, GALNTL5

Column: 12974_2020_1953_MOESM6_ESM.xlsx-Cluster_3_BiNGO-Unnamed_58
Genes (8): ACVR1C, GPC3, P2RX5, LRRN1, PCK1, ETFRF1, NFASC, ID4

Column: 12974_2020_1953_MOESM6_ESM.xlsx-Cluster_3_BiNGO-Unnamed_59
Genes (9): LEP, P2RX5, MUSTN1, PRRT4, SLC6A8, GPM6B, PDE6C, DNAH11, COL9A1

Column: 12974_2020_1953_MOESM6_ESM.xlsx-Cluster_3_BiNGO-Unnamed_60
Genes (9): NTSR1, SCD, APOH, FGFR2, FXYD6, EPS8L2, GJB1, ESR1, TMEM35A

Column: 12974_2020_1953_MOESM6_ESM.xlsx-Cluster_3_BiNGO-Unnamed_61
Genes (7): SNAP91, LEP, KLHDC9, LURAP1, TTPA, TRPV6, KCNK1

Column: 12974_2020_1953_MOESM6_ESM.xlsx-Cluster_3_BiNGO-Unnamed_62
Genes (7): LAD1, NNAT, ID4, P2RX3, KCNK2, GNAO1, DNAH11

Column: 12974_2020_1953_MOESM6_ESM.xlsx-Cluster_3_BiNGO-Unnamed_63
Genes (6): COL9A1, RAB9B, BMP3, GPC3, TENM2, KCNIP1

Column: 12974_2020_1953_MOESM6_ESM.xlsx-Cluster_3_BiNGO-Unnamed_64
Genes (8): LEP, PRR32, NEGR1, HCN1, KRT19, FGFR2, DNAH11, CSRNP3

Column: 12974_2020_1953_MOESM6_ESM.xlsx-Cluster_3_BiNGO-Unnamed_66
Genes (5): PLA2G2A, KCNK1, P2RX5, DMRT2, ABCA6

Column: 12974_2020_1953_MOESM6_ESM.xlsx-Cluster_3_BiNGO-Unnamed_67
Genes (6): PLA2G2A, TNFSF15, NAP1L3, TDRP, KCNK2, SCD

Column: 12974_2020_1953_MOESM6_ESM.xlsx-Cluster_3_BiNGO-Unnamed_68
Genes (6): ADHFE1, ESR1, OPRK1, RAB9B, LEP, KRT23

Column: 12974_2020_1953_MOESM6_ESM.xlsx-Cluster_3_BiNGO-Unnamed_69
Genes (5): ST8SIA2, ID4, HCN1, SNAP91, HRCT1

Column: 12974_2020_1953_MOESM6_ESM.xlsx-Cluster_4_BiNGO-Unnamed_5
Genes (7): PATL2, TBKBP1, PGM1, NFAM1, IFI44L, NMI, MYCL

Column: 12974_2020_1953_MOESM6_ESM.xlsx-Cluster_4_BiNGO-Unnamed_6
Genes (6): TMEM200A, SPINT2, CKLF, PTCRA, PARP14, METTL24

Column: 12974_2020_1953_MOESM6_ESM.xlsx-Cluster_4_BiNGO-Unnamed_8
Genes (128): HSPB6, ZC3H12D, PNP, DCLRE1C, ARHGAP9, CXCL9, CNR2, BLK, RRAD, MYLK2, DOK7, GYS1, TNNC2, LAG3, C3, EHF, IL1RN, ACHE, GPR65, ZAP70, TXK, SLC8A3, IL10, TXN, GIPR, CD74, SOCS1, CHRNA1, SELPLG, CRTAM, CCL11, SPIB, CCL5, MB, TRIM72, PTCRA, GFI1, ART1, LCK, CAV3, ITGAL, C4B, CD40, SIGIRR, IFNG, IL1A, TAP2, CD5, XCR1, CSRP3, HHATL, TLR9, OBSCN, ISG20, GZMM, CD7, IL21, IL2RA, VASP, CASP8, ACTA1, CXCL10, ITGA4, TNNC1, FOXP3, PIWIL4, KYNU, BTG2, IRF8, IL1B, TRIM63, TRAF5, IL4R, PTPN6, GIMAP5, TNFSF14, ITK, VCAM1, SPN, CCL2, F7, FCGR1A, CSF2, CD8A, NUB1, CIITA, CEBPB, EOMES, RYR1, MAP4K1, FGR, MYOG, MYL11, LEF1, CSRNP1, PKIB, BCL2A1, PRKCB, ACTN3, PAK1, SCIN, PTPRC, AVPR2, ACAP1, SATB1, FCGR3A, PSEN2, CTLA4, CKMT2, ACTC1, IL12B, NFKBIA, CLEC10A, CD40LG, SASH3, CCL20, SH2D1A, MYH15, SLN, CD8B, GATA3, PLCG2, SRGN, CD28, KCNJ11, KLRK1, GZMB, IL15

Column: 12974_2020_1953_MOESM6_ESM.xlsx-Cluster_4_BiNGO-Unnamed_9
Genes (155): RYR1, IL4R, MB, KLRK1, CKM, ACTC1, PAK1, SRGN, B2M, MS4A1, ITGA4, TAP1, ZAP70, SATB1, PTPRC, VIPR2, SELPLG, FOXP3, CD40LG, GPR65, ICAM1, SERPINB9, HNF1A, CHRND, TNNC1, CASP1, EN2, TXN, NUB1, AQP4, KCNJ11, SELL, F10, PITX2, IDO1, CAV3, AVPR2, ACTN2, CD226, PTPN22, ZBP1, RHOH, CNR2, SCX, CXCR2, IL1A, CXCR5, IL27, CD74, IL1B, SASH3, HSPB6, CSF2, FCGR1A, CD6, NFAM1, AOAH, CHRNA1, IL2RA, PHKG1, ICOS, UNC13D, IL2RB, KYNU, NOS2, EHF, CFB, CBLC, CX3CL1, PLEK, IL2, CAMK2A, CXCL10, ADORA2A, KNG1, IL1RN, LTA, GIMAP5, ACHE, WARS1, PARP10, CXCL9, CD28, SLC1A3, TNNT1, DCLRE1C, VASP, CEBPB, TAP2, NFKBIA, ST8SIA1, STAT4, VCAM1, PNP, CTLA4, TRAT1, UBD, PRKCB, CCL11, MYL1, IDO2, LCK, IL10, SIDT1, GATA3, USP44, PRKAA2, CD40, LAG3, OBSCN, IRF1, IL12RB2, PTPN6, CD8B, CKLF, GFI1, TLR9, HAAO, FAS, DGKA, ACTA1, CCL2, IRF4, CSRNP1, ID2, CRTAM, CD8A, TNFSF10, NFKB1, BCL2A1, TPI1, ZDBF2, IFNG, PRF1, NOD2, GIPR, HMGB2, IL15, TLR7, C4B, SOCS1, IL12B, MYLK2, POU2F2, XCR1, TNFSF14, TNNT3, F7, CASP8, CIITA, ICAM5, PSEN2, CD80, TAPBP, CCL5

Column: 12974_2020_1953_MOESM6_ESM.xlsx-Cluster_4_BiNGO-Unnamed_10
Genes (170): TRPM2, SRGN, PHKG1, ACTA1, C4A, HHATL, C1QC, IL10RA, HCLS1, PSEN2, ACTC1, C2, CSRP3, KYNU, CTLA4, PYGM, FOXP3, LEF1, LAG3, PIK3CD, UNC13D, AGL, HAAO, FASLG, TLR9, CXCL9, IFNG, CEBPB, SLC11A1, TAP1, IL1RN, CD74, VIPR2, HEMGN, EHF, TXK, CAV3, USP44, CNR2, IL1B, DCLRE1C, SELPLG, CD40LG, CISH, PRF1, TNNT3, LSP1, PRKCB, IL2, PTPN22, CXCR2, IRF6, BCL2A1, CX3CL1, CHRNA1, XCR1, FAS, SOD2, TNNC1, CD28, CAMK2A, CRTAM, PTPN6, IL12B, SLC1A3, PTK2B, IRF1, UBD, CCR4, HSPB6, JAK3, TRIM72, XIRP1, IL4R, CCL11, IRGM, NFKBIA, SCIN, CD27, SASH3, CSF2, TIFA, PLEK, POU2F2, LCK, BTG2, IRF4, ID2, NFAM1, CD40, KLRK1, TNFSF14, HNF4A, FLT3, NOS2, LAX1, MYOM1, TNFRSF4, HMGB2, ART5, IDO1, GATA3, PLCG2, LCN2, FCGR1A, ST8SIA1, F7, IL12RB2, IL2RA, CD226, TNFRSF18, NLRC3, CASP8, CHRNB1, IL27, MS4A1, ACHE, WAS, MYLK2, PRAM1, SPIB, SRPK3, GPR55, ADORA2A, TAP2, SAMHD1, MUSK, TRAT1, CCL5, TMPRSS3, MB, CCL2, NOD2, ITGA2B, ICAM1, CKLF, TNFRSF14, TLR7, ZAP70, IKZF2, MYL3, TRAFD1, IL27RA, VCAM1, CD7, AQP4, GFI1, CIITA, ATP2A3, PTPRC, LTB, CD80, TNNT1, LTA, GIMAP5, IL1A, NLRP3, NOD1, CCDC88B, GIPR, TNFRSF13C, GPR65, FCGR3A, IL15, ARX, CBLC, SATB1, HSPB8, IDO2, TAPBP

Column: 12974_2020_1953_MOESM6_ESM.xlsx-Cluster_4_BiNGO-Unnamed_11
Genes (171): AOAH, IL27RA, ADORA2A, ACSL6, CD3D, MB, LEF1, TNNT1, PSEN2, ITGA2B, XCL1, ITGB7, STK4, CD226, CAV3, NEXN, TLR7, NAMPT, SH2D2A, IL2, TMPRSS3, MYH7, JPH1, MYOM1, NOD2, TNFRSF14, GPR55, GATA3, SRPK3, DCLRE1C, FLT3, LIPG, TAP2, LACC1, NOD1, PYGM, LSP1, PIK3CD, SH2D1A, PGAM2, C2, GFI1, CAPN3, TIGIT, HSPB7, MUSK, CEBPB, ACHE, ZAP70, CTLA4, CAMK2A, ATP2A3, SLC1A3, SRGN, PLCG2, HAVCR1, SAMHD1, CCL2, IFNG, ITGAL, PRF1, TBXA2R, TFEC, SPN, PAK1, TAPBP, FCGR1A, ARHGAP15, GPR65, IDO1, ART4, PNP, IRF1, NLRP3, LTA, UCP3, FASLG, SOD2, CD40LG, CCL11, TNNT3, AVPR2, CX3CL1, CD7, IL4R, NLRC3, HMGB2, RHOH, B2M, CCL5, EHF, TNFSF14, TPM2, PTK2B, GIMAP5, ST8SIA1, AQP4, WDFY4, HNF4A, NFKB1, GIPR, SLA2, TMEM268, TNNC1, CD5, IL1B, F10, AGAP2, UBD, WAS, RGS14, USP44, LCP1, TLR9, IL4I1, CD28, CD80, LCK, C1QC, NOS2, ABRA, CXCL10, SPINT2, TAP1, FGG, FAS, CD74, CXCR2, SERPINB9, VCAM1, VIPR2, CD40, REG3G, CRTAM, CD19, POU2F2, AGL, IRF4, IRF6, PTPN6, C4A, CSF2, PTPRC, FOXP3, C3, DGKA, IL12B, KNG1, IL2RA, ICAM1, LAX1, CXCL16, GZMB, IL15, CXCL9, IL1RN, IL27, SMPX, MYL3, PLEK, KYNU, ACTC1, TNFRSF13C, CSF2RB, PSMB10, IRX3, SATB1, CHRNB1, LTB, UNC13D, CORO1A

Column: 12974_2020_1953_MOESM6_ESM.xlsx-Cluster_4_BiNGO-Unnamed_12
Genes (172): B2M, SOCS1, TNNI1, NOD2, ICOS, GPR65, RABGAP1L, ICAM1, SRCIN1, IL27RA, KLRK1, PTPN22, POU2F2, IRF1, PYGM, CD7, TNNC2, STK4, TRAFD1, HAVCR1, NOD1, PGAM2, RHOH, IL1A, TPM2, CD19, HCLS1, TNFRSF14, PRKCB, TNFRSF13C, HSPB3, XIRP1, CASP1, LCN2, NLRC3, CRTAM, PTPRC, ARHGEF3, REG3G, HMGB2, AGAP2, IL18BP, IL2RB, ARHGAP15, MYBPC1, CXCL13, UNC13D, F10, PLCG2, ITGA2B, PSMB8, CD28, CCL5, PIK3CD, TMPRSS3, RND1, TNNC1, DGKA, LSP1, GATA3, MUSK, VCAM1, IL1B, IL1RN, MYL3, ID2, MYH15, CD69, TAP1, CTSE, IL4R, C2, EHF, POPDC1, TNNT3, FASLG, AGL, ENO3, FGG, PLEK, NFKBIA, PAK1, WAS, PNP, GPR55, KCNJ11, CSF2, IL2RA, TNFRSF4, LCP1, SOD2, TRAT1, CKLF, ATP2A3, LAX1, CBLC, ITGAE, MYH8, C4B, GIMAP5, PTPN6, TBC1D8, ZAP70, HAAO, ITGB7, HNF4A, GIPR, PSEN2, CEBPB, CD3E, WNT4, SERPINB9, LCK, FOXP3, TRDN, CD40LG, PTK2B, JPH2, IFNG, TLR9, LEF1, PRAM1, LTA, ADORA2A, PIM1, IL2, XCL1, IL27, ITGAL, CASP8, AIF1, TNFSF14, CCL2, CD3G, GFI1, TRIM21, NUB1, CAV3, SPIC, BCL2A1, CCRL2, CACNG6, CCL11, CASQ1, CORO1A, CD80, TAP2, BID, SH2D1A, AQP4, KNG1, IDO1, AOAH, CX3CL1, IL15, TLR7, SPN, CHRND, FCGR1A, IL12RB2, MS4A1, ITGA4, TIGIT, FAS, CMPK2, LBX1, VIPR2, NFKB1, SATB1, CCR5, NRG2, IL12B

Column: 12974_2020_1953_MOESM6_ESM.xlsx-Cluster_4_BiNGO-Unnamed_13
Genes (152): FAS, ITGAL, TRAFD1, PIK3CD, RGS9, ZAP70, CTSE, LEF1, SPN, FGF23, MS4A1, NFKBIA, PSMB10, SLC8A3, ICAM1, CD3E, ASS1, NOD1, ARHGAP4, CBLC, MARCO, CNR2, TNFRSF4, MYL11, C4A, LTA, SRCIN1, USP44, KCNJ11, HSPB8, TAP1, PAK1, RHOH, CCR5, KLRK1, TNFSF14, CTLA4, GPR65, CSRP3, B2M, SOCS1, SLC1A3, RTN2, KNG1, NFKB2, PTPN6, PLEK, CD247, BEST3, CD38, GPR55, UNC13D, ITGB6, LTB, MYL3, FOXP3, MB, FGG, PNP, PRAM1, NFKB1, ID2, CXCL16, IL2, SAMHD1, CXCR5, IL27, IL4R, NOD2, GATA3, PLCG2, IFNG, CASP8, CD80, TBC1D8, ITGA2B, CCR4, RASAL3, TNNC2, IL1A, LAX1, PTPRC, PTPN22, CXCR2, TNFRSF13C, GFI1, UBD, ADORA2A, CD40LG, GGT1, HNF4A, RND1, IL12B, ARHGEF3, RAB44, EVL, CFB, IL1B, IRF1, C3, TRDN, CXCL10, ZC3H12D, PSEN2, PTK2B, CD7, STAT4, CORO1A, NLRC3, TAP2, IDO1, TLR9, C4B, CD3D, CX3CL1, MUSK, SLA2, HMGB2, HAAO, IL12RB1, TRPM2, LSP1, CASP1, FCGR1A, PRDM1, IL15, SOD2, LIPG, JPH2, PITX2, IL27RA, ACTA1, CD27, GIMAP5, AQP4, FASLG, CSF2, SATB1, PYGM, TNNT3, NAMPT, LY6E, IL10RA, CCL2, TNNC1, CCDC69, NLRP3, CD28, CRTAM, TRIM63, ACTC1, AIF1

Column: 12974_2020_1953_MOESM6_ESM.xlsx-Cluster_4_BiNGO-Unnamed_14
Genes (155): KNG1, CORO1A, CD28, C3, DGKA, GPR65, AIF1, LCP1, PLEK, TRAFD1, TLR7, IP6K3, TRAT1, SPIB, PTPN6, NLRC3, BEST3, CBLC, IL1A, HNF4A, GATA3, TIGIT, PSEN2, IKZF2, FCGR1A, AGAP2, CX3CL1, CD3D, TNFRSF13C, CXCL16, TLR9, CRTAM, TBC1D10C, IDO1, ARHGAP15, CD3E, HRC, TIFA, AQP4, TAP1, C4A, AVPR2, CASP1, AOAH, ACTA1, IL12RB2, IL12B, NFKBIA, CXCR5, PNP, PSMB8, ZDBF2, HMGB2, ARL5C, CACNA1S, TNFRSF4, NLRC5, TBXA2R, TGM2, CD74, ANKRD23, CD80, CD6, SRCIN1, CCL5, ENO3, LEF1, CSRP3, SOD2, ABLIM2, FASLG, RAC2, TNNT3, CD69, ITGAL, HCLS1, JAK3, ADORA2A, ICAM1, PRAM1, PAK1, NOD2, PRDM1, LTA, FGD2, ACTC1, SKAP1, SIGIRR, CD226, IL27RA, CNR2, SYNPO2L, CCR4, MUSK, MYH7, C4B, LCK, NOD1, CD38, POU2F2, IL1B, KLRK1, SLA2, PSMB10, ARHGAP4, RND1, IL10RA, PTPRC, HSPB7, LSP1, FOXP3, CTLA4, GYS1, GIPR, JPH2, MYH15, UNC13D, NLRP3, SLC8A3, CCL2, BST2, CACNB1, ZC3H12A, CASP8, IRX3, PTGES, PTK2B, SLN, CAPN3, GIMAP5, UBD, ASS1, ITGB1BP2, TFEC, TNNI1, IRF4, SH2D2A, ZAP70, NFKB1, LAX1, PAX5, TNFSF10, C2, IL2, TNNI2, ACTN3, CKLF, UCP3, ITGA2B, HNF1A, IL27, STK4, LY6E, ABRA, CD7

Column: 12974_2020_1953_MOESM6_ESM.xlsx-Cluster_4_BiNGO-Unnamed_15
Genes (148): TRPM2, GIMAP5, POPDC1, LIPG, TNFRSF14, LBX1, SPN, HMGB2, NOD2, IFNG, RHOH, PITX2, CD19, CD69, ABRA, C1QC, FASLG, CCR5, PSMB9, KLRK1, PYGM, ICAM1, BACH2, POU2F2, AIF1, KYNU, FOXP3, CD3D, GGT1, IKZF2, HSPB7, MS4A1, FAS, SRCIN1, CCL2, GATA3, MYH7, CASP8, SIGIRR, ACTC1, TRDN, STING1, CXCR3, CD7, CD226, TLR7, TLR9, LCK, TBC1D8, SOCS1, IRF8, SAMHD1, PTPN6, PSMB8, GPR65, CTSE, TNFRSF13C, FBP2, CACNG6, BST2, CCDC88C, JAK3, HCLS1, CNR2, NAMPT, STK4, DGKA, TNNI2, C2, AVPR2, ADORA2A, CCL7, PLCG2, ENO3, CD3E, PTK2B, B2M, PRAM1, ACAP1, IL2RA, CXCL16, TBXA2R, IL27RA, IL12RB2, IL1A, SRL, PIM1, GFI1, PLEK, GPR174, TNNC1, CKLF, CBLC, CFB, KNG1, PNP, UBD, SCN5A, CXCL13, ARHGAP4, PTPRC, FGD2, TNFRSF4, CHRNB1, CORO1A, ITGA2B, F7, HNF4A, HNF1A, NFKB1, BEST3, SLA2, MYL11, NUAK2, NLRP3, CSRP3, IL12B, AKNA, C3, ARX, LCP1, CACNB1, CD28, NLRC3, XIRP1, IL2, SLC1A3, RASSF5, EPSTI1, MYL1, CASP4, IL27, NFKBIA, NOD1, RASGRP1, ACTA1, IL1B, C4A, ZC3H12A, CX3CL1, C4B, RAC2, RAB44, CCL5, CD80, CD38, TGM2, CHRND

Column: 12974_2020_1953_MOESM6_ESM.xlsx-Cluster_4_BiNGO-Unnamed_16
Genes (141): FGG, POPDC1, CCL2, CHRND, IL2, CAPN3, PSMB10, IL4I1, PTPRC, LAX1, HNF4A, CASP1, LY6E, AIF1, GGT1, CD40LG, IL12B, ASS1, TNNT1, PTPN22, MYH7, CXCL16, ABRA, LBX1, SLC8A3, IFNG, ARHGAP15, LTA, DAPP1, UBD, C4A, CACNG6, CCL5, CD3E, FAS, C2, TRDN, TLR9, TAPBP, HNF1A, POU2F2, CNR2, ZAP70, NOD2, CASP8, CD3D, FGD2, BIN1, SLA2, FGR, TPM2, KLRK1, PNP, F7, NLRP3, FOXP3, LIPG, FCGR3A, NFKBIA, CXCR2, ITGAL, CXCL10, CD19, CORO1A, IL27RA, SLC1A3, SAMHD1, PAK1, CSRP3, TNFRSF4, MYBPC1, UNC13D, TAP2, BACH2, KNG1, JAK3, MYL11, ACTA1, CTSE, ITGB6, C3, TNFRSF13C, MYOD1, RGS9, INSL3, CX3CL1, MB, TNFRSF14, UCP3, PTPN6, CBLC, TRIM54, C4B, HMGB2, TNFSF10, RAC2, SPN, GLRX, IL27, TRPM2, AOAH, B2M, LCK, ICAM1, IKZF2, IDO1, PSEN2, LAT, ACTC1, CXCL13, HCLS1, PLCG2, IL2RA, C1QC, SOD2, CXCR3, NFKB1, TIGIT, TBXA2R, MYH2, LEF1, SPIB, AQP4, JPH2, PRDM1, CD28, FASLG, GIMAP5, CD7, SOCS1, IRF1, IL1A, GFI1, UBASH3A, ITGA2B, FCGR1A, CACNG1, RND1, ENO3, STAT4, TNNI1

Column: 12974_2020_1953_MOESM6_ESM.xlsx-Cluster_4_BiNGO-Unnamed_17
Genes (132): GATA3, JAK3, KLRK1, CCR5, TNFSF10, SLC38A3, CD28, IL1A, STAT4, CD247, C1QC, NFKBIA, PNP, CNR2, BIRC3, GIMAP5, CD38, TNNT1, SOCS1, FMNL1, F7, CASP4, RGS9, LBX1, FCGR3A, HSPB3, C4B, C4A, CAPN3, CASP1, TRIM63, CFB, FCGR1A, NUB1, PITX2, ICOS, ZAP70, SCIN, TLR9, SPIB, TNNT3, SMCO1, MYH7, CASP8, MYL3, ACAP1, CD7, CCR4, PTPN6, MYOD1, CXCL10, PTPRC, CKLF, SFN, C3, PTK2B, CSRP3, ICAM1, IL1B, SIGIRR, TNFRSF4, IFNG, KNG1, CD19, NFKB2, MAP4K1, RASSF5, CD3E, IL12B, HMGB2, LIPG, PAK1, TLR7, BEST3, CD3D, IL10, CORO1A, UBD, TRPM2, LCK, CTLA4, HNF4A, FGG, CD40LG, TAPBP, RAB44, XIRP1, CCL5, FGF23, CD226, CCL4, IKZF2, LY6E, IL27RA, TBXT, SLA2, NOD2, TNFRSF13C, INSL3, CXCL16, CBLC, ARHGAP4, CHRND, CX3CL1, PIM1, IL27, TGM2, RAC2, BACH2, CD8A, PSMB10, TBXA2R, RND1, NEU2, PLCG2, ADORA2A, CCL2, JPH2, ARL5C, TRIM21, CXCR3, ALDOA, ACTC1, B2M, IL2, ARHGAP15, SIT1, LTA, E2F2, FOXP3, PGAM2, ABRA

Column: 12974_2020_1953_MOESM6_ESM.xlsx-Cluster_4_BiNGO-Unnamed_18
Genes (126): CD40LG, SLN, SPIB, GIMAP5, C3, TNFSF10, TAFA3, NEU2, IL1A, HNF4A, CD74, CASP8, INSL3, SIGIRR, LCP1, ZC3H12A, LCK, TRIM21, TLR9, NFKBIA, KLRK1, MYH7, B2M, LY6E, CCR4, ALDOA, IL2RA, NLRP3, F7, NAMPT, SEL1L3, ACTA1, FGD2, KNG1, IL1B, TAPBP, MS4A6A, XCL1, CD38, TAP1, TNFRSF14, NUB1, ACTC1, PTPRC, CD8A, FCGR1A, MYOG, TLR7, CD28, PIM1, PSMB9, CXCL16, PLCG2, IL12B, C4A, CAPN3, TFEC, AIF1, MYL3, HCLS1, POPDC1, JAK3, ARHGAP4, NUAK2, CX3CL1, SOCS1, CCL5, CD19, ABRA, CORO1A, IL15, RGS9, SIT1, TSPAN32, IFNG, LAX1, RASSF5, IL27RA, TBC1D10C, SPN, C4B, CCL2, CNR2, SAMHD1, IL12RB1, TNFRSF13C, PNP, GATA3, E2F2, FASLG, PPP1R3C, TRPM2, HSPB3, CD3D, TRPM6, CSRP3, TNNC2, IL2, CASP1, CD7, CTLA4, SLC34A2, CCR9, NR4A3, FCGR3A, CCR5, CXCR2, TNNI1, PITX2, XIRP1, UBD, TNNT3, FAS, ACTN3, ZBP1, RYR1, C2, TRDN, MB, PRDM1, TNFRSF4, CD3E, PAK1, ICAM1, TNNI2, FGF23

Column: 12974_2020_1953_MOESM6_ESM.xlsx-Cluster_4_BiNGO-Unnamed_19
Genes (129): KNG1, CD40LG, CASP8, ZAP70, PSEN2, GBP6, PIM1, ARL5C, IL2RB, CHRNB1, TGM2, SFN, TNNI1, UBD, PLCG2, EN2, CD74, EOMES, TNFRSF4, CD6, LAG3, CD3D, CASP1, PTK2B, PRKCB, NFKBIA, TNFSF10, IFNG, NMUR1, LZTS1, CD8A, CORO1A, CXCR2, IL10, SPEG, IL27RA, ACAP1, SOCS1, BICDL1, NUAK2, ZC3H12A, CCL7, GGT1, CD7, IL1B, TNNT1, MB, TNNT3, TNFRSF14, NLRP3, NOD1, FAS, IKZF2, IL12B, ID2, CSRP3, SKAP1, INSL3, PITX2, PTPRC, IL1A, C4B, IDO1, JAK3, MYH7, PRKAA2, MYF6, RAC2, SOD2, SLA2, PAX7, PRDM1, B2M, PKIB, RGS9, IL12RB2, PSME2, HNF4A, RASSF5, IL2RA, FCGR3A, NUB1, LCK, SERPINB9, TRPM2, C4A, TRDN, FCGR1A, LTA, TLR7, PTPN6, SRPK3, ICOS, TNNC1, FABP7, PSMB9, CD38, PAK1, CNR2, FGF23, SPIB, JPH2, CCR4, TRIM21, SIT1, AQP4, KCNJ5, POPDC1, XCL1, PNP, LCP1, AIF1, CCL2, CX3CL1, CASP4, CXCL10, CAPN3, TBXA2R, ARHGAP4, TNFSF14, CCR5, LIPG, C1QC, IL2, CTLA4, CD28, ICAM1, NEU2, CXCR3

Column: 12974_2020_1953_MOESM6_ESM.xlsx-Cluster_4_BiNGO-Unnamed_20
Genes (131): LZTS1, NMUR1, IL1B, IL2RG, IFNG, UBD, LIPG, CCL2, CAPN3, INSL3, CASQ1, MYL11, CXCL10, LAG3, SCIN, C4A, UCP3, GBP5, TAGAP, TNFRSF4, LTA, SPN, CTLA4, NOS2, CD38, TNFRSF14, MUSK, LCK, CASP4, CCR4, TIGIT, PNP, SLC11A1, ICAM1, IKZF2, MAP4K1, CD247, PTPRC, CD28, OBSCN, NFKBIA, RASSF5, CRTAM, IL2RA, ARL5C, PKIB, AIF1, PPP1R3C, IRF8, HNF4A, LBX1, ARHGAP15, NAMPT, TNNT3, LTB, TBXA2R, TBC1D10C, CASP1, HHATL, CNR2, ADORA2A, SPIC, TGM2, CASP8, KLRK1, TNFSF10, PGAM2, ABRA, CD74, CCL5, CCR9, SRGN, IL12B, IDO1, CD226, C3, C4B, XIRP1, FCGR1A, PLCG2, CACNA1S, SOCS1, IL12RB2, FCGR3A, LAT, CCR5, MYL3, TMEM243, CCR8, ACTC1, IL1A, LAX1, JAK3, SLA2, TRPM2, TRIM21, XIRP2, MB, ZC3H12A, GPR171, CCR3, TLR9, TNNI2, FAS, SPIB, CD40LG, KYNU, POPDC1, CSRP3, ICOS, NLRP3, POU2F2, CD96, TPM2, PTK2B, IL10, ALDOA, RGS9, TNNI1, TP63, IL27RA, PAK1, TNFSF14, HNF1A, PITX2, IL4R, CXCR3, SLC12A3, ID2, FGF23, PTPN6

Column: 12974_2020_1953_MOESM6_ESM.xlsx-Cluster_4_BiNGO-Unnamed_21
Genes (125): MS4A1, PGAM2, SLC34A2, VCAM1, UCP3, CNR2, LCK, PRKCH, FAS, ZBP1, CASP8, WNT4, CD247, CD74, IFNG, TAP2, IRF4, RGS9, TNFRSF4, NFKBIA, B2M, SPEG, KYNU, EOMES, PNP, PSMB10, ALDOA, TNFRSF14, JAK3, XCL1, RASA4, SRL, IKZF2, C1QC, TNNI2, ABRA, KNG1, SCIN, SPIC, MYOG, HCLS1, TRIM21, TLR9, RAC2, PTPN6, CISH, IL12B, NAMPT, TLR7, FGG, INSL3, IL2RA, ZAP70, CD27, CCL4, CAP2, ZC3H12A, CACNG1, PIM1, CX3CL1, TGM2, TNFSF10, SH2D1A, MYH2, CAPN3, FCGR1A, IDO1, UBD, CD226, CCL5, IRF1, GGT1, FGF23, PTK2B, CCR5, BACH2, ADORA2A, CD40LG, MYB, POPDC1, ICAM1, LAX1, FCGR3A, KLRK1, DRAM1, RAB20, RBFOX1, PGM1, CXCR2, CCR7, LIPG, PSD4, SKAP1, CRTAM, ID2, PITX2, PLCG2, IL4R, MYOD1, CAV3, CD7, IL10, CACNA1S, C4B, CD38, PTPRC, CASP1, TNNT3, CCL2, PRKCB, TBXA2R, MAFA, TP63, CASP4, SPN, DAPK2, TNNC1, TNNI1, IL1B, FOXP3, HNF4A, C3, SPIB, HCAR2, LTA

Column: 12974_2020_1953_MOESM6_ESM.xlsx-Cluster_4_BiNGO-Unnamed_22
Genes (131): PSD4, TBC1D10C, SOD2, RGS9, CNR2, CD69, ABRA, F10, ZAP70, IL1B, KLRK1, TLR9, TAP2, PIM1, CASP4, DAPK2, TRPM2, ITGB6, TAGAP, ACSL6, GBP7, AVPR2, RASSF5, CCR8, CCR5, WNT4, TBXA2R, UBD, IL10, C4A, KCNJ11, XCR1, CTLA4, PLCG2, CTSE, CD40LG, PITX2, ICAM1, XIRP1, FGR, MYL3, FGF23, IL12B, CD19, HAVCR1, SPN, LZTS1, SPIC, TGM2, STAT4, CASP1, CCL4, ADORA2A, LAG3, SRGN, CD38, IL15, LAT, NAMPT, C1QC, LRP8, CCR4, SH2D1A, TP63, CCL5, FABP7, B2M, BACH2, TLR7, MB, LIMD2, TNNI1, HNF4A, MYF5, CD8A, TNFRSF14, SKAP1, PGM1, TNNC2, NFAM1, KYNU, CISH, BIRC3, IL12RB2, PSME2, CACNG1, CASQ1, EOMES, NLRP3, PAK1, C4B, NUB1, GGT1, IFNG, UNC13D, MYOD1, MYOG, TNNI2, IL4R, RAC2, PTPRC, FOXP3, MUSK, JAK3, TNFSF10, CXCR3, TAP1, CD7, CD28, CHRNB1, EPSTI1, CD226, CCL2, RUNX3, TNFRSF4, POPDC1, PTK2B, CXCR2, TMOD4, PTPN6, FCHO1, PDE4B, TNNT3, INSL3, ACTC1, MYH15, PTCRA, CD74, TIGIT, USP44, VASP

Column: 12974_2020_1953_MOESM6_ESM.xlsx-Cluster_4_BiNGO-Unnamed_23
Genes (114): MYL11, NFKB1, SRPK3, TNNT3, IRF1, CD226, C1QC, CD38, PTPN6, INSL3, EN2, TNFSF14, F10, MAP3K8, GGT1, LBX1, TRAFD1, TIGIT, RUNX3, SPN, MYL1, IL2, CCR5, NOS2, PTPRC, ITGB6, IL12RB2, GZMA, IL1A, SRCIN1, KYNU, ZBP1, C4A, ACSL6, ICAM1, PITX2, CASP1, IL15, TLR7, CCR7, CXCR2, TAP1, PGM1, CCL11, IL10, TNFSF10, CD28, CNR2, PRKCB, TNNI1, ICOS, CXCR3, UNC5A, TGM2, PLCG2, NAMPT, USP44, CCR4, MYF6, PIM1, HNF4A, LYNX1, CAPN3, RGS9, FGF23, MS4A14, MYOD1, B2M, CD7, LAG3, TNFRSF4, TBXT, LAX1, PTK2B, ARHGEF3, XIRP1, LTA, CCL2, LZTS1, ADGRG5, RAC2, POPDC1, IFNG, XCR1, CD74, IL2RA, FOXP3, EOMES, WNT4, LIPG, TAP2, FCGR1A, IL4R, MYOG, CTLA4, PTCRA, UBD, TP63, ABRA, MUSK, PNP, XCL1, CCR3, TBC1D10C, KCNJ11, IL1B, FGR, TLR9, CISH, LCK, SFN, IL12B, JCHAIN, PSMB8

Column: 12974_2020_1953_MOESM6_ESM.xlsx-Cluster_4_BiNGO-Unnamed_24
Genes (118): CASP1, IL1B, E2F2, CCR3, CAV3, TNNT3, IL2, IL12B, TSPAN32, TIFA, UNC13D, SLC11A1, MB, TLR7, BID, CD28, CCR9, CFB, TAP1, CHRNB1, IL4R, MYOG, LTA, IDO1, AOAH, PSMB9, S1PR5, GYS1, NLRP3, KCNJ11, RASSF5, ACTA1, IL15, CCL2, PITX2, UNC5A, IFNG, PTPN6, PRKCB, LCK, PDE4B, PLCG2, EN2, F10, GPR55, PNP, XCR1, CCR4, MYF6, FOXP3, CD74, DAPK2, CAPN3, CISH, ADORA2A, TRIM21, HNF4A, B2M, HHATL, TNFSF10, ASS1, PTK2B, RGS9, ICAM1, JAK3, CTLA4, TRAFD1, TGM2, SCIN, FCGR1A, ZAP70, CCDC88C, TLR9, XIRP1, RAC2, FSD2, CCDC88B, TNFRSF4, CD247, VCAM1, FAS, LZTS1, FGF23, EOMES, CD38, SRCIN1, CCR5, ACSL6, IL10RA, IL1A, KLRK1, CD7, IL10, LCN2, RHOH, POPDC1, TIGIT, NAMPT, CD40LG, VASP, HNF1A, MYL11, LAG3, LY6E, MUSK, IL12RB2, MS4A1, FGG, IL2RA, TP63, CD226, TBC1D10C, IRF1, CASP4, INSL3, TNNC1, IL27RA, LRRIQ4

Column: 12974_2020_1953_MOESM6_ESM.xlsx-Cluster_4_BiNGO-Unnamed_25
Genes (112): CD7, CXCR2, EOMES, UNC13D, RNASE6, TNFRSF4, TRAT1, TNNI1, ACSL6, CCR5, SFN, PTCRA, EN2, SLC11A1, PGM1, ACTA1, TRIM21, UBASH3A, MAP3K8, NLRP3, CASP1, TGM2, IL27RA, SKAP1, IFNG, AVPR2, TAP1, CD226, IDO1, IL10, AGL, SOD2, TNNT1, E2F2, SLC34A2, HNF1A, NFKBIA, MYH2, NFAM1, LAX1, WNT4, VCAM1, CCDC134, PTPRC, TNNT3, IL12B, CD8A, NOS2, CRTAM, LZTS1, BCL2L14, PTPN6, PIM1, LY6E, LAG3, RASSF5, PSMB8, TNNC1, FFAR4, CXCL10, XIRP1, IL2, TP63, IL1B, PTGES, TAP2, FCGR1A, IL15, RHOH, NMUR1, THEMIS, CD28, FOXP3, MYOG, TBC1D10C, IL1A, NAMPT, CCR3, TLR9, ADORA2A, FGD2, SPIB, NR5A1, CCR9, CD247, PRKCB, MUSK, PTK2B, CAV3, FGF23, CCL2, RGS9, MS4A1, INSL3, POPDC1, NFATC2, TBXA2R, XCR1, XIRP2, CD38, MYH15, JAK3, LIPG, TNFSF10, MAFA, POU2F2, CCR4, SLC4A11, IL4R, OBSCN, CD74, TLR7

Column: 12974_2020_1953_MOESM6_ESM.xlsx-Cluster_4_BiNGO-Unnamed_26
Genes (110): JAK3, TRAT1, CD74, TPM2, TBC1D10C, RAP1GAP2, SKAP1, CCR4, PRKCB, INSL3, ASS1, CEACAM18, PITX2, VASP, MYF6, CCL2, IL1A, IL12RB2, XCR1, ZAP70, PGM1, SPIB, CAV3, TGM2, CHRND, EOMES, TAP1, B2M, PSME2, DOK1, BID, CKLF, NAMPT, SMCO1, PTK2B, TLR7, POPDC1, BST2, TNNC1, ANKRD1, IFNG, IL1B, IL4R, SRCIN1, MYL3, TNFRSF4, CMPK2, IL2, LCK, MYOG, CCR3, ACTA1, FOXP3, TRIM21, ACTC1, UNC5A, SERPINB9, CD28, CAPN3, ALDOA, WARS1, LIPG, TP63, TAP2, SRGN, MCEMP1, ACSL6, HNF1A, AGL, RAC2, CD40LG, MUSK, CTLA4, IL15, NFKBIA, PLCG2, IL10RA, MYH7, XIRP2, FAS, RGS9, ADORA2A, C1QC, SOD2, SLC11A1, EVL, NLRP3, SIGIRR, TRDN, IL10, SPIC, MYH2, AVPR2, CCL5, OSTN, CRTAM, TLR9, FCGR1A, RAPGEF6, SH2D1A, CASP1, ATP1B4, CD38, TBKBP1, PSMB8, NOS2, TAPBP, GPR55, LZTS1, LAX1

Column: 12974_2020_1953_MOESM6_ESM.xlsx-Cluster_4_BiNGO-Unnamed_27
Genes (113): LTA, LAX1, B2M, TNNT3, CCL5, SERPINB9, TAP2, NFKB2, HCLS1, CFB, WNT4, SRGN, WARS1, KCNAB2, POPDC1, IL1A, SIGIRR, LAG3, IL10, FGFR4, IL2RA, FMNL1, TNNC1, IL12B, PTPRC, CCR3, CCL2, FOXP3, MYH15, LTB, TP63, ADORA2A, IL1B, PTGES, RGS9, MUSK, HAVCR1, MAP4K1, IL2, TCAF2, INSL3, CD8A, TRDN, EN2, NR5A1, GGT1, IL12RB2, CCR5, PTK2B, UNC13D, MYL1, NAMPT, CKMT2, UNC5A, IL15, F10, IFNG, AVPR2, CD74, LBX1, SLAMF1, TNFSF10, SH2D1A, SFN, FGF23, NLRP3, CASQ1, GPR55, CD69, SKOR1, NFKB1, ZAP70, PRKCB, PTPN6, LCP1, RUNX3, FGG, SPIC, SOD2, RHOH, METTL21C, TLR9, PSMB9, LIPG, TAP1, BCL2L14, USP44, TNFRSF4, MAFA, DAPK2, SLC11A1, HNF1A, FAS, CD2, NR4A3, ACTC1, LCK, CD38, F7, TRIM21, CD5, TAFA3, MS4A1, EVL, SRCIN1, TLR7, TGM2, MYOG, SLC34A2, SLC8A3, EOMES, CCL20, JAK3

Column: 12974_2020_1953_MOESM6_ESM.xlsx-Cluster_4_BiNGO-Unnamed_28
Genes (107): TBC1D10C, IL12RB2, DRAM1, SLC8A3, TP63, MYL11, TNFRSF14, LTA, TIGIT, CHRNB1, CCR8, CAP2, PTPN6, PSMB9, TNNT1, MYL4, IL1B, PRKCB, PTPRC, TNFSF10, IL15, XCL1, ACSL6, CXCL10, PTK2B, ADORA2A, ID2, IDO1, WNT4, POU2F2, IL10, PTGES, UNC13D, SOD2, IL2, TLR7, PIM1, EN2, TGM2, TRIM21, LCP1, PGM1, MYOD1, IL2RA, SLC11A1, TNNI2, TPM2, EOMES, TRDN, IFNG, MACC1, SLC4A11, TNNT3, TNFRSF4, INSL3, CRTAM, KLHL40, CAV3, IL18R1, NR5A1, LCK, AVPR2, CD38, IL1A, ZAP70, SRPK3, FGR, LBX1, MYOG, PITX2, B2M, DAPK2, ACTC1, LAX1, LIPG, CHRNE, NFKB1, FAS, MYL3, LAG3, BST2, RGS9, CCR4, VCAM1, FOXP3, FGF23, TAP2, UNC5A, RHOH, RALGDS, MYH15, POPDC1, IL4R, IL12B, BIN1, NFKBIA, CD8A, TIPE3, TBC1D8, SERPINB9, GBP6, CASP1, TAP1, SIGIRR, TRAFD1, IRX3, CD40LG

Column: 12974_2020_1953_MOESM6_ESM.xlsx-Cluster_4_BiNGO-Unnamed_29
Genes (100): CHRNA1, IL4R, GPR55, RUNX3, CCR7, IRF1, TBC1D10C, MS4A1, PTPN6, IL2, INSL3, CD40LG, IL1A, TRDN, RHOH, TNFRSF4, IL12B, ZAP70, ACTA1, NFATC2, FFAR2, GBP5, ACSL6, PRKCB, ID2, APOBR, WNT4, CFB, LZTS1, MAP4K1, B2M, LAX1, LY6E, TRAT1, CCL19, NAMPT, CXCL10, CCL2, MUSK, POU2F2, IRF8, SIGIRR, PSMB8, F10, MYL1, SLC11A1, BST2, LCK, CAP2, POPDC1, PTPRC, CD8A, C1QC, UNC5A, CD38, PTK2B, IL10, SRGN, NFKB1, TAP1, FOXP3, CNKSR1, STK17B, IL2RA, GZMB, CCNB1IP1, TLR7, CD6, CD28, CD7, CACNB1, EOMES, NR5A1, PTGES, JAK3, IL15, CCL7, TP63, EN2, SRCIN1, MYL3, LAG3, IL1B, TGM2, HNF1A, TLR9, CD74, KLRC3, TRAFD1, ASS1, SOD2, TNNC1, IDO1, IFNG, SLC8A3, F7, NMUR1, CD247, EEF1A2, PKIB
